Paper: PMC12205022
Source: Rummagene, which extracts columns of genes from supplementary tables. Genes are given as human symbols even where the study used another organism, and not in the table's order.

Column: 431_2025_Article_6225.nxml-Table_1-Gene
Genes (13): CHD7, NPC1, TRAK1, PKHD1, SOX10, SAMD9, KCNQ2, SPTAN1, TRMU, TSFM, SUOX, KMT2D, LIPA
